Paper: PMC8817631
Gene lists read by software from the paper's tables and supplementary files (Rummagene). Names were converted to human gene symbols, whatever the organism studied; row order is not kept.

Column: peerj-10-12909-s001.xlsx-Table_S1-Table_S1_Primers_that_were_used_for_qPCR
Caption: assess the efficiency of FSCN1 knockdown. The primers used for qPCR are listed in **Table S1**  Primers that were used for qPCR  Click here for additional data file
Genes (17): ANGPTL4 BCL2L1 CCN2 CNOT1 DDX17 EPHA2 FSCN1 GAPDH HBP1 HIF1A HLTF KRT18 LRPPRC PTPN14 TGFBR1 WAC ZNF664
